Gene lists read by software from the paper's tables and supplementary files (Rummagene). Names were converted to human gene symbols, whatever the organism studied; row order is not kept.

Genes (5): AXIN2, HOXB9, LEF1, LGR5, TBP
Column: 12915_2016_226_MOESM9_ESM.xlsx-Fig_S3B_first_exp_ND_40-Unnamed_1; 12915_2016_226_MOESM9_ESM.xlsx-Fig_S3B_first_exp_ND_40-Unnamed_25; 12915_2016_226_MOESM9_ESM.xlsx-Fig_S3B_second_exp_ND_40-Unnamed_8

Genes (6): AXIN2, HOXB9, LEF1, LGR5, MYC, TBP
Column: 12915_2016_226_MOESM9_ESM.xlsx-Fig_S3B_first_exp_ND_40-Unnamed_8

Genes (5): AXIN2, HOXB9, LEF1, LGR5, MYC
Column: 12915_2016_226_MOESM9_ESM.xlsx-Fig_S3B_Average-Unnamed_1

Paper: PMC4719581
